Gene lists read by software from the paper's tables and supplementary files (Rummagene). Names were converted to human gene symbols, whatever the organism studied; row order is not kept.

Genes (7): SATB2 MME WT1 TP53 CDX2 CDKN2A KRT7
Column: v1.xml-TABLE_2-Unnamed_0

Paper: PMC9296548
